Paper: PMC5650278
Source: Rummagene, which extracts columns of genes from supplementary tables. Genes are given as human symbols even where the study used another organism, and not in the table's order.

Column: oncotarget-08-73516.nxml--Unnamed_0
Caption: expression levels is altered in OPMD muscles, we investigated the autophagy gene network (KEGG #4**1**)  ATG gene dysregulation in Vastus lateralis muscles from pre-symptomatic and symptomatic OPMD patientsGeneATG12ULK1ATG16L2GABARAPL2IFNA16ATG9AATG4AWIPI2ATG10IFNAR2ATG4DBECN1
Genes (12): ATG10, ATG12, ATG16L2, ATG4A, ATG4D, ATG9A, BECN1, GABARAPL2, IFNA16, IFNAR2, ULK1, WIPI2
